Paper: PMC11395636
Source: Rummagene, which extracts columns of genes from supplementary tables. Genes are given as human symbols even where the study used another organism, and not in the table's order.

Column: ijms-25-09392.nxml-Table_1-Genes
Genes (22): RET AKT1 CREBBP TERT FLT3 ERBB3 SETD2 ROS1 PRKACA FGFR1 PIK3CA MAP3K1 FLT4 KDR MET ATM JAK3 ACVR2A KMT2A KIT NTRK1 ALK

Column: ijms-25-09392.nxml-Table_4-TargetProtein
Genes (5): AKT1 ALK PIK3CA FLT3 FGFR1
